Paper: PMC11348278
Source: Rummagene, which extracts columns of genes from supplementary tables. Genes are given as human symbols even where the study used another organism, and not in the table's order.

Column: pnas.2320257121.sd02.xlsx-target_hit_gene_list-Gene; pnas.2320257121.sd02.xlsx-A16_target_hits_DESeq2_output-Unnamed_1; pnas.2320257121.sd02.xlsx-A18_target_hits_DESeq2_output-Unnamed_1; pnas.2320257121.sd02.xlsx-Apilimod_target_hits_DESeq2_out-Unnamed_1; pnas.2320257121.sd02.xlsx-ISRIB_target_hits_DESeq2_output-Unnamed_1
Genes (163): CD68 CTSV DNASE2 ATP6V0B NAGPA CTSD AP3B2 ATP6V0D1 GUSB ATP6AP1 SSBP1 AP3M1 ATP6V0A1 CTSC AP1M1 RPLP0 RNF181 CTSB GAA AP1B1 ACP2 ASNS PLA2G15 AP3D1 AP3M2 PPP1R15A ARSG CD63 CEBPB GGA1 RBM42 ENTPD4 THRAP3 SLC11A1 ABCF2 LITAF HYAL1 PSAP ARSB SLC11A2 HEXA SOD2 HEXB MANBA CLTB AP1S1 TRIB3 AP3S1 DMXL1 LAMP1 DMXL2 GLA PIGT NPC1 GNS IDS LMO4 WDR7 UBE2D3 CLN5 CLN3 ATP6V0A2 DDIT4 CCN1 AP1M2 EIF4H AP1G2 IGF2R GNPTG CARS1 LIPA PON2 CTSS GPX1 AP1S2 ACP5 CLTCL1 GALNS AP4M1 ASAH1 SUMO1 RPL13 ARSA SCARB2 ATF4 ABCA2 LAMP2 NPC2 CTNS SEC31A M6PR AP3S2 B2M FUCA1 CTSF MAN2B1 NEU1 NAGLU GLB1 IDUA TCIRG1 AP1G1 GNPTAB WARS1 HYAL2 NAPSA ATF3 CTSZ BTG2 AGA GSR CTSL AP1S3 LAPTM5 TPP1 SMPD1 CTSW MCOLN1 CD164 SLC17A5 MRPL18 MFSD8 LAPTM4B CTSK ABCB9 GGA2 PSMB1 LAPTM4A CLTA SLC1A4 ATP6V0C DDIT3 MTHFR PPT1 LGMN SUMF1 CLTC GALC CTSO NAGA GGA3 AP3B1 ATP6V1H HNRNPK GM2A GADD45A SORT1 AP4S1 PPT2 HYAL3 FUCA2 SGSH ATF6 AP4E1 CTSA CTSH AP4B1 MRPL9 UFC1 CHMP4B NCOA7 HGSNAT YARS1
